Paper: PMC5797812
Source: Rummagene, which extracts columns of genes from supplementary tables. Genes are given as human symbols even where the study used another organism, and not in the table's order.

Column: CAS-109-317-s002.xlsx-Sheet1-Table_S2_Sequences_of_qRT-PCR_primers
Caption: 92°C for 15 seconds and 60°C for 1 minute. Primers are shown in Table **S2**  Click here for additional data file
Genes (9): ACTB CASP3 CASP2 CASP10 HOXC13 CASP8 CASP7 CASP9 CASP6

Column: CAS-109-317-s001.xlsx-Sheet1-Table_S1_A_list_of_120_genes_for_GO_analysis
Caption: the co‐expression tool in cBioPortal (http://www.cbioportal.org/),26 we obtained a list of 120 genes (Table **S1**)  Click here for additional data file
Genes (112): OR5AU1 NTF4 CDCA4 MAMSTR CSNK2A2 FAT2 BDKRB1 ADK CTNNBIP1 RAB7A PHLDA3 HSPB1 TSLP PRAMEF13 IRF6 KLC3 PLRG1 BORCS5 SLC2A1 RTN4R TYMP TFAP2C TRIML1 CEBPB RNASE11 BAG3 HTR7 PGAM4 IER5 PACSIN3 HES2 DNAJB1 PGF PLEKHM2 GPR87 BNC1 SPPL3 HOXD10 DNAH17 ARSI COMT PRAMEF10 TMPRSS13 PRNP SIX5 DLX3 STX6 RNF187 NRBP1 KDM5B SIGLECL1 ZNF282 PPP1R14C PKM MKRN3 IRX3 TBX22 SMCO1 DNAJB6 KCMF1 ENO1 NECTIN1 EREG KCTD15 KRT5 FAM110A FZD6 PGAM1 XCL1 DCBLD1 HELT SOX7 CELSR2 ZNF436 NAB2 ZNF385A DSC3 PRPF40B HSPA4 NIPAL4 KPTN GYS1 LDB1 AGTRAP OR4D2 RANGAP1 CLSTN1 CITED4 OR1F1 TBC1D10A FOXC2 HRAS CCDC63 GLI3 NDRG1 MARK4 RFESD PEDS1 FSCN1 YBX3 SRRM3 FABP5 IL20RB MEAK7 DSG3 AJAP1 GJB5 MICALL1 YWHAQ HDAC3 PPP1R14B GM2A
